Gene lists read by software from the paper's tables and supplementary files (Rummagene). Names were converted to human gene symbols, whatever the organism studied; row order is not kept.

Genes (681): ABCA1, ABCA3, ABCB4, ABCC3, ACHE, ACKR3, ACTB, ADA, ADAM15, ADCY5, ADCY7, ADI1, ADORA2B, ADRA2C, AEN, AGPAT2, AGR2, AGR3, AHRR, AKAP5, AKR1B10, AKR1C2, ALCAM, ALDH1A3, ALDH3B1, ALDH4A1, ALG13, ALS2CL, AMPD2, ANKRD26, ANKRD52, ANLN, ANO7, ANXA6, AQP3, AQR, ARHGEF10L, ARHGEF25, ARID4A, ARPC1B, ARRDC3, ARRDC4, ARSD, ASPNAT, ASS1, ATP2B4, ATP8A1, AURKA, B3GALNT1, B4GALNT1, B4GALT1, B4GALT2, B4GALT5, BACE2, BAIAP2L1, BAIAP3, BAZ2B, BCAM, BCAP29, BCAR1, BCL9L, BDKRB2, BEND7, BHLHE40, BMERB1, BRD8, BRI3, C11orf24, C17orf58, C1orf226, CA11, CA12, CA2, CA5B, CA8, CACNB3, CALM1, CAMKK1, CAP2, CAPN9, CASKIN1, CBFA2T3, CCDC14, CCDC170, CCDC50, CCDC85B, CCDC85C, CCL28, CCN5, CD22, CD9, CDC20, CDC25B, CDC42EP1, CDC42EP3, CDKN1A, CDR2L, CEBPB, CENPA, CEP15, CERCAM, CERK, CGGBP1, CGN, CGREF1, CHCHD10, CHD5, CHTOP, CKAP4, CLCF1, CLIC4, CLIP4, CMBL, CNN2, COL12A1, COL1A1, COL21A1, COLGALT1, COMTD1, CORO1A, CPLANE1, CPNE7, CRABP2, CREB3L4, CREG1, CRIM1, CRNKL1, CSF1, CTPS1, CTSB, CTSD, CTSH, CTSL, CXCL12, CYP24A1, CYP26B1, CYP2J2, CYTH3, DAAM1, DAB2IP, DBN1, DBNDD1, DCDC2, DDIT3, DDR1, DDX17, DDX21, DDX39B, DECR1, DFFA, DHRS2, DHRS3, DIRAS1, DMPK, DNAAF1, DNAJB1, DRAP1, DSP, DST, DTWD1, DTWD2, DUSP1, DUSP2, DUSP5, DYRK2, EBAG9, ECHDC1, EEIG1, EEIG2, EFHC1, EGFL7, EGFR, EGLN3, EGR1, ELAPOR1, ELF1, ELF3, ELOVL2, ELOVL5, ELP3, ENC1, ENO2, ENPEP, EPAS1, EPB41L4B, EPHA2, EPHA7, EPHB2, EPM2AIP1, ERRFI1, ESPN, ESR1, ETNK2, ETS2, EVL, F12, FADS1, FAM111A, FAM171A1, FAR1, FASN, FBXL17, FBXO32, FHL2, FIGN, FLII, FLNA, FN1, FNDC3B, FOSL2, FOXO6, FREM2, FRYL, FSCN1, FSTL3, FTH1, FURIN, FZD4, FZD7, G6PD, GAA, GADD45A, GALE, GALK1, GALNT14, GALNT6, GATA2, GATAD2A, GDF15, GFRA1, GIT1, GLCCI1, GLUD2, GNG4, GPC6, GPER1, GPR153, GPR37L1, GPR87, GPRIN1, GRB7, GREB1L, GSTT1, GSTZ1, GULP1, HCAR1, HECTD2, HELZ2, HES1, HES4, HEY2, HHEX, HLA-A, HMGN3, HOMER3, HOXA13, HPDL, HPGD, HSPA1B, HSPB8, HSPG2, ICAM1, ID3, IER2, IER3, IER5, IER5L, IFFO2, IFITM1, IFRD1, IFT80, IGFBP3, IGSF1, IL6R, INF2, INPP4B, INSR, IRF5, ISOC1, ISYNA1, ITGA3, ITGB6, ITPK1, ITPR2, ITPRIPL2, JAG2, JAK2, JUN, JUNB, JUND, KCNG1, KCNJ8, KCNN4, KDM4A, KIF1A, KIF5C, KIFC3, KLF13, KLHL13, KLHL5, KLK6, KREMEN2, KRT80, KTN1, L1CAM, LAD1, LAMA5, LAMB3, LAMC1, LANCL2, LARP7, LDLRAD4, LHFPL2, LHX2, LIMK1, LINGO1, LITAF, LMBR1, LMNB2, LMTK2, LOXL1, LOXL2, LRCH3, LRFN1, LRP8, LRRC3, LSR, LTB4R2, LXN, LY6D, LY6E, LYSMD4, MAFG, MALL, MAN1C1, MAP1B, MAP2K6, MAP3K14, MAP7D1, MAPKAPK2, MAT2B, MB, MBOAT7, MCCC2, MDK, MEIS1, MEX3A, MGLL, MICAL2, MID1IP1, MIDN, MIPEP, MLF1, MMD, MME, MMP15, MOB3C, MRC2, MRFAP1, MSX2, MTMR11, MXD1, MYB, MYBL1, MYH14, MYH9, MYO5C, NAPEPLD, NAV1, NBN, NBPF8, NBPF9, NCAM2, NCKAP5, NCLN, NCOR2, NDRG4, NECAB1, NEDD9, NEIL2, NEK7, NEMF, NES, NGEF, NHERF1, NIPAL2, NKD2, NOL6, NOTCH1, NOTCH3, NPHP3, NQO1, NR1D1, NR2F2, NR2F6, NRCAM, NRIP1, NRP1, NSMAF, NSMF, NT5E, NTN4, OLFM2, ORAI2, OTUD1, OTULINL, P2RX2, P2RY2, P4HA2, PABPC4L, PADI2, PARP12, PCDHB13, PCDHB14, PCDHGB1, PCLO, PDE5A, PDLIM7, PDZD4, PFKFB3, PGR, PHLDA2, PIK3R1, PIK3R3, PIM1, PIM3, PISD, PITPNM1, PITPNM3, PKD1L2, PKIB, PKN1, PLAU, PLCB3, PLCB4, PLCD3, PLEKHM2, PLEKHO1, PLIN2, PLK1, PLK3, PLOD3, PLXND1, PMAIP1, PMP22, PNP, POF1B, POTEI, PPARG, PPIF, PPIP5K2, PPM1L, PPP1R15A, PPP1R18, PPP1R3C, PPP6R1, PRMT2IP, PRPF3, PRR7, PRTG, PSAP, PSCA, PTGR1, PTPN13, PTPRS, PYGL, QPRT, RAB11FIP5, RAB30, RAB6B, RABEP2, RAI14, RAMP3, RAP1GAP2, RARG, RASD1, RASGEF1A, RASGRP1, RBM39, RCC1, RCOR2, RELT, RERG, RFX5, RGS16, RGS19, RHOBTB1, RHOD, RMND1, RMND5A, RND3, RNF114, RNF144B, RNF145, RNF157, RNF223, RNF32, RPL12, RPS6KA3, RRAGD, RSPRY1, RUNX2, S100A9, S1PR3, SACK1A, SACK1D, SAP30, SAT1, SBK1, SBNO2, SCCPDH, SCNN1A, SCRIB, SCUBE2, SEL1L3, SELENBP1, SEMA3B, SEMA3C, SEMA3F, SEMA4F, SEMA6B, SERPINE2, SESN1, SFXN2, SGK3, SGMS1, SH2D5, SH3BP1, SH3BP5, SH3KBP1, SH3PXD2B, SHB, SHH, SIDT1, SIGMAR1, SLC12A2, SLC12A8, SLC24A3, SLC29A1, SLC29A4, SLC30A3, SLC35A1, SLC35A5, SLC35E2B, SLC38A1, SLC4A10, SLC52A2, SLC6A8, SLC7A5, SLC9A1, SMAD3, SMOX, SMTNL2, SNX1, SOCS2, SORL1, SP140L, SP6, SPHK1, SPIN4, SPNS2, SPOP, SPOPL, SPRED1, SPRY4, SPSB1, SQSTM1, SREK1, SRF, SSBP4, ST6GALNAC4, STARD13, STC1, STEAP3, STRA6, STX1A, SUN2, SYCP2, SYPL1, SYT12, SYT17, SYTL4, SYTL5, TCEA2, TCF3, TCOF1, TFEB, TFF3, TFPT, TGFB1, TGFBI, TGFBR2, TGM2, TH, THBD, THBS1, TIA1, TIMP2, TIMP3, TKT, TLE2, TM7SF2, TMBIM1, TMED8, TMEM106B, TMEM132A, TMEM18, TMEM45B, TMEM64, TMPRSS2, TMPRSS4, TNFAIP2, TNFRSF12A, TNFRSF21, TNIK, TNNT1, TOM1L1, TOP2B, TPBG, TRAF3, TRAF4, TRIB1, TRIM14, TRIM16, TRIM45, TRIM47, TRIM59, TRIM7, TRPM7, TRPS1, TSKU, TSPAN15, TSPAN9, TSTD2, TTC6, TTC9, TUBA4A, TUBB2A, TUBB2B, TUBB3, TUBB6, TUBE1, TXNIP, TXNRD1, TYRO3, UBA5, UBE2C, UBE2S, UBQLN4, UFC1, UGT2B15, UGT2B17, UNC5A, UPP1, UTRN, VASN, VAT1, VEGFA, VPS36, WDR1, WDR19, WIPF1, WLS, WNT5A, WNT7B, YAP1, YPEL1, ZBTB46, ZC3H12A, ZFP30, ZFP36, ZG16B, ZNF224, ZNF248, ZNF33B, ZNF493, ZNF518A, ZNF701, ZNF708, ZSWIM5, ZYX
Column: 13058_2022_1547_MOESM2_ESM.xlsx-Foglio1-Supplementary_Table_S1_Differentially_expressed_transcripts_in_common_between_EPZ-_and_MI-2-treated_MCF-7_cells
Caption: inhibition of Dot1L with EPZ [8] with the same observed following menin blockade by MI-**2**  Additional file 2: Table S1. Differentially expressed transcripts in common between EPZ- and MI-2-treated MCF-7 cells

Genes (850): A2ML1, AATF, ACIN1, ACTL6A, ACTN1, ACTN4, ACTR1A, ACTR1B, ADAR, ADCY10, AFG2A, AGK, AHCTF1, AHCY, AHDC1, AHNAK, AIMP1, AKAP8, ALB, ALDH1A3, ALDH3A2, ALDOA, ALDOC, ALYREF, ANKRD17, ANXA1, ANXA4, ANXA5, APOC3, AQR, ARG1, ARID2, ARPC2, ARPC3, ARPC4, ARPC5, ASH2L, ASPH, ASPRV1, ATAD2, ATAD3A, ATAD3B, ATP2A2, ATP5F1A, ATP5F1B, ATP5F1C, ATRX, AURKB, AZGP1, B2M, BAG2, BASP1, BAZ1A, BAZ1B, BCAS2, BCLAF1, BLMH, BMS1, BOP1, BRIX1, C11orf98, C1D, C1QBP, C1orf35, CALML3, CALML5, CALR, CAND1, CAP1, CAPG, CAPN1, CAPRIN1, CAPZA1, CAPZB, CASP14, CAST, CAT, CAVIN1, CBFA2T2, CBLB, CCAR1, CCDC12, CCDC137, CCDC86, CCNK, CCNT1, CCPG1, CCT3, CD2BP2, CDC42BPA, CDC5L, CDCA7L, CDK9, CDKN2A, CDSN, CEBPZ, CENPV, CFL1, CHD1, CHD3, CHERP, CHLSN, CHTOP, CKAP4, CLIC1, CLINT1, CLIP2, CLTC, CNOT6L, COL14A1, COL5A1, CP, CPSF1, CPSF6, CPSF7, CPT1A, CRABP2, CRNKL1, CRNN, CS, CSTA, CSTB, CSTF1, CSTF3, CTCF, CTNND1, CTSD, CYBA, DAB2, DCD, DCTN1, DCTN2, DDOST, DDX1, DDX17, DDX18, DDX20, DDX21, DDX23, DDX24, DDX27, DDX31, DDX46, DDX47, DDX5, DDX50, DDX51, DDX52, DDX54, DDX55, DEK, DHX15, DHX30, DHX36, DHX37, DHX38, DHX8, DHX9, DIMT1, DKC1, DMAP1, DMD, DNAJC13, DNAJC9, DOT1L, DPY30, DPYSL2, DROSHA, DSC1, DSC3, DSG1, DSP, DUT, EBNA1BP2, ECM1, EEF1B2, EEF1D, EEF1G, EEF2, EFTUD2, EHMT1, EIF2S1, EIF3I, EIF4A3, EIF6, ELAVL1, ENO1, EPPK1, EPRS1, EPS8L1, ERCC2, ERH, ERO1A, EVPL, EWSR1, EXOC5, EXOG, EXOSC1, EXOSC10, EXOSC2, EXOSC3, EXOSC4, EXOSC5, EXOSC6, EXOSC7, EXOSC8, EXOSC9, EZR, FAH, FAM120A, FASN, FAU, FBL, FBLL1, FBN3, FHDC1, FIP1L1, FKBPL, FLG, FLG2, FLNA, FLNB, FSCN1, FTSJ3, FUBP3, FUS, FXR1, FXR2, G3BP1, G3BP2, GAPDH, GEMIN2, GEMIN4, GEMIN6, GEMIN7, GEMIN8, GGCT, GGNBP2, GIGYF2, GLUL, GLYR1, GNG12, GNL2, GNL3, GNL3L, GOLGA2, GPATCH4, GPI, GRWD1, GSDMA, GSN, GSTP1, GTF2I, GTF3C1, GTF3C2, GTF3C3, GTF3C4, GTF3C5, GTPBP4, H1-0, H1-10, H1-2, H1-5, H4C1, HACD3, HADHA, HADHB, HAL, HBA1, HCFC2, HMGA1, HMOX1, HNRNPA0, HNRNPA1, HNRNPA2B1, HNRNPA3, HNRNPC, HNRNPD, HNRNPF, HNRNPH1, HNRNPH2, HNRNPH3, HNRNPK, HNRNPL, HNRNPM, HNRNPR, HNRNPU, HNRNPUL1, HNRNPUL2, HP1BP3, HRNR, HSD17B4, HSP90AA1, HSP90AB1, HSP90B1, HSPA5, HSPA8, HSPA9, HSPB1, HSPD1, IDE, IFI16, IGF2BP2, IGF2BP3, IGFBP3, IK, IL1RN, IL36RN, ILF2, ILF3, IMP3, INO80, INO80B, INTS13, INTS4, IQGAP1, IRF2BPL, ITIH2, IVL, JRK, JUP, KARS1, KAT7, KAZN, KBTBD11, KHDRBS1, KIF23, KMT2A, KMT2B, KNOP1, KPLCE, KPRP, KRI1, KRR1, KRT1, KRT10, KRT14, KRT16, KRT17, KRT18, KRT19, KRT2, KRT23, KRT3, KRT36, KRT4, KRT5, KRT6A, KRT6B, KRT77, KRT78, KRT79, KRT8, KRT80, KRT82, KRT9, KTN1, L1TD1, LAP3, LARP1, LARP4, LAS1L, LCP1, LDHA, LGALS7, LLPH, LMNA, LRPPRC, LRRC59, LRRC8B, LSM14A, LSM3, LTF, LUC7L, LUC7L2, LUC7L3, LYAR, LYZ, MAD1L1, MATR3, MBNL1, MBTPS1, MDC1, MDH2, MDN1, MEN1, MEPCE, MISP, MKI67, MMAB, MMP16, MOV10, MPHOSPH6, MRPL23, MRPL28, MRPL47, MRTO4, MSN, MTDH, MTREX, MUSTN1, MYBBP1A, MYH10, MYH14, MYH9, MYL6, MYO1B, MYO1C, NAP1L1, NAT10, NCAPH, NCBP1, NCCRP1, NCOR1, NDRG1, NDUFA9, NFIB, NFIC, NGDN, NHP2, NIP7, NKRF, NLE1, NOC2L, NOC3L, NOL6, NOL8, NOL9, NOLC1, NOM1, NONO, NOP10, NOP14, NOP2, NOP53, NOP56, NOP58, NOP9, NPM1, NPM3, NSUN5, NTPCR, NUCLEOLIN, NUDT21, NUMA1, NUP153, NVL, OPA1, OR4S2, OSBPL3, P4HB, PABPC1, PABPC4, PABPN1, PACSIN3, PAK1IP1, PAM16, PARP1, PBRM1, PCBP1, PCBP2, PCF11, PDCD11, PDIA3, PEBP1, PEG10, PELP1, PES1, PFN1, PGAM1, PGAM5, PGK1, PGM2, PHLDA2, PICALM, PIP, PKM, PKP1, PKP3, PLEC, PLEKHS1, PLP2, PNN, PNP, POF1B, POLDIP3, POLR1A, POLR1B, POLR1C, POLR1G, POLR2E, POLR2H, POLRMT, POP1, PPAN, PPHLN1, PPIA, PPIB, PPIL1, PPL, PPP1CC, PPRC1, PRDX1, PRDX2, PRDX6, PRH1, PRP4K, PRPF19, PRPF3, PRPF38A, PRPF38B, PRPF4, PRPF40A, PRPF6, PRPF8, PRR12, PRSS3, PSIP1, PSMA2, PSMA3, PSMA5, PSMA6, PSMB5, PSMB6, PSMD14, PSPC1, PTBP1, PTDSS1, PUF60, PUM3, PURA, PWP1, PWP2, RACGAP1, RACK1, RAD21, RAD23B, RALY, RAN, RASAL3, RB1CC1, RBBP4, RBBP5, RBBP6, RBM10, RBM14, RBM15, RBM17, RBM25, RBM28, RBM3, RBM34, RBM39, RBM7, RBM8A, RCN1, RFC1, RFC2, RFC3, RFC4, RFC5, RIF1, RIOX1, RMP64, RNPS1, RPA1, RPF2, RPL10, RPL10A, RPL11, RPL12, RPL13, RPL13A, RPL14, RPL15, RPL17, RPL18, RPL18A, RPL19, RPL21, RPL22, RPL23, RPL23A, RPL24, RPL26, RPL26L1, RPL27, RPL27A, RPL28, RPL29, RPL3, RPL30, RPL31, RPL32, RPL34, RPL35, RPL35A, RPL36, RPL36A, RPL36AL, RPL38, RPL4, RPL5, RPL6, RPL7, RPL7A, RPL7L1, RPL8, RPL9, RPLP2, RPN1, RPN2, RPP30, RPP40, RPS11, RPS12, RPS13, RPS14, RPS15, RPS15A, RPS16, RPS17, RPS18, RPS19, RPS2, RPS20, RPS21, RPS23, RPS24, RPS25, RPS27, RPS28, RPS29, RPS3, RPS3A, RPS4X, RPS5, RPS6, RPS7, RPS8, RPS9, RPSA, RRP1, RRP12, RRP15, RRP1B, RRP8, RRP9, RSBN1L, RSL1D1, RSL24D1, RSRC2, RTCB, RTRAF, RUVBL1, RUVBL2, S100A11, S100A14, S100A16, S100A8, S100A9, S100P, SAFB, SAP18, SART1, SBSN, SCYL2, SEC61A1, SEC61B, SENP3, SERBP1, SERPINB12, SERPINB3, SERPINB4, SF1, SF3A1, SF3A3, SF3B1, SF3B2, SF3B3, SF3B4, SFN, SFPQ, SLC25A1, SLC25A10, SLC25A11, SLC25A3, SLC25A6, SLC39A7, SLC7A5, SLTM, SMARCA4, SMARCA5, SMARCB1, SMARCE1, SMC1A, SMC3, SMC4, SMN1, SMU1, SNRNP200, SNRNP40, SNRNP70, SNRPA, SNRPA1, SNRPD1, SNRPD2, SNRPD3, SNRPE, SNU13, SNW1, SON, SPOUT1, SPTBN1, SRBD1, SREK1, SRP14, SRP9, SRPK1, SRRM1, SRRM2, SRSF1, SRSF11, SRSF2, SRSF3, SRSF4, SRSF5, SRSF6, SRSF7, SRSF9, SSB, SSRP1, STRAP, STRBP, SUB1, SUN2, SURF6, SYBU, SYMPK, SYNCRIP, SYPL1, TAF15, TAF1C, TAGLN, TAL1, TALDO1, TARDBP, TBC1D10C, TBL2, TBL3, TCERG1, TCOF1, TECR, TEX10, TGM1, TGM3, THEM6, THOC2, THOC6, THOC7, THRAP3, TIA1, TIAL1, TIMM50, TJP1, TJP2, TKT, TMEM109, TMEM33, TMPO, TOE1, TOP1, TOP2A, TOP2B, TPI1, TPM3, TPM4, TPX2, TRA2B, TRAM1, TRIM21, TRIM28, TRIM29, TRIP10, TRMT1L, TRPC6, TSLIG3A, TSPYL1, TSPYL2, TST, TTN, TUBA4A, TUBB6, TUBGCP2, TUFM, TXN, TYMP, U2AF1, U2AF2, U2SURP, UBAP2, UBAP2L, UBTF, UPF1, URB1, UTP20, VCP, VIM, WDR12, WDR18, WDR3, WDR36, WDR47, WDR5, WDR82, WTAP, XAB2, XPC, XRCC6, XRN2, YBX1, YBX3, YLPM1, YTHDF2, YTHDF3, YWHAB, YWHAE, YWHAG, YWHAQ, YWHAZ, ZBTB11, ZC3H11A, ZC3H13, ZC3H14, ZC3H18, ZC3H4, ZC3H7A, ZC3HAV1, ZCCHC8, ZFC3H1, ZFR, ZMYND8, ZNF146, ZNF148, ZNF326, ZNF592, ZNF629, ZNF638, ZNF687, ZRANB2
Column: 13058_2022_1547_MOESM3_ESM.xlsx-Raw_Data-Unnamed_6
Caption: compartment (nucleus or cytoplasm) or, in the nucleus, the nature of the ligand [10, **3**]  Additional file 3: Table S2. Masa Spectrometry data

Genes (728): A2ML1, AATF, ABCF2, ABT1, ACIN1, ACTL6A, ACTN4, ADAR, AFG2A, AGK, AHCTF1, AHDC1, AIMP1, AIMP2, AKAP8, AKAP8L, ALDH18A1, ALDH3A2, AQR, ARID2, ARPC3, ARPC4, ARPC5, ASH2L, ASPH, ATAD2, ATAD3A, ATAD3B, ATP2A2, ATP5F1B, ATXN10, ATXN2L, B2M, BAG2, BASP1, BAZ1A, BAZ1B, BCAS2, BCCIP, BMS1, BOP1, BRD3, BRPF1, C11orf98, C12orf43, C1D, C1QBP, C1orf35, C4A, CALU, CAPRIN1, CAPZA1, CAVIN1, CAVIN2, CCAR1, CCDC12, CCDC137, CCDC86, CCNK, CCNT1, CCT4, CCT6A, CD2BP2, CDC42BPA, CDC5L, CDCA7L, CDK1, CDK9, CDKN2A, CEBPZ, CENPV, CEPT1, CETN2, CFL1, CHD1, CHD3, CHD4, CHERP, CHLSN, CHTOP, CIRBP, CKAP4, CLIP2, CLPTM1L, COBL, COIL, COL5A1, CORO1C, CPS1, CPSF1, CPSF3, CPSF7, CPT1A, CRNKL1, CRNN, CSNK2A2, CSNK2A3, CTCF, CTNND1, CUX1, CYFIP1, DARS1, DBN1, DCTN1, DDOST, DDX1, DDX17, DDX18, DDX21, DDX24, DDX27, DDX31, DDX39A, DDX3X, DDX42, DDX46, DDX47, DDX5, DDX50, DDX51, DDX52, DDX54, DDX55, DDX56, DECR1, DEK, DHX15, DHX30, DHX36, DHX8, DHX9, DIMT1, DLST, DMAP1, DNAJC13, DNAJC9, DNTTIP2, DOT1L, DPM1, DPY30, DROSHA, DSG2, DUT, EBNA1BP2, EEF1B2, EEF1D, EFNA1, EFTUD2, EHMT2, EIF2S1, EIF3A, EIF3B, EIF3C, EIF3E, EIF3F, EIF4A1, EIF4G1, EIF5A, EIF6, ELAVL1, EMD, EPRS1, ERCC2, ERCC6, ERH, ERLIN2, EVPL, EXOSC1, EXOSC10, EXOSC2, EXOSC3, EXOSC4, EXOSC5, EXOSC6, EXOSC7, EXOSC8, EXOSC9, FAM120A, FAR1, FARP1, FASN, FAU, FBL, FBLL1, FEN1, FIP1L1, FLNB, FLOT1, FMR1, FNBP4, FOXC1, FOXP1, FTSJ3, FUBP3, FXR1, FXR2, G3BP1, G3BP2, GATAD2A, GEMIN2, GEMIN4, GEMIN8, GGNBP2, GIGYF2, GLYR1, GNAI1, GNAI2, GNB1, GNB4, GNG12, GNL2, GNL3L, GPATCH4, GRWD1, GSN, GTF2I, GTF3C1, GTF3C2, GTF3C3, GTF3C4, GTF3C5, GTPBP4, H1-10, H1-4, H2BC13, HACD2, HACD3, HADHB, HAX1, HCFC2, HDAC1, HEATR1, HEXIM1, HNRNPA0, HNRNPA1, HNRNPA2B1, HNRNPA3, HNRNPAB, HNRNPD, HNRNPL, HNRNPM, HNRNPR, HNRNPU, HP1BP3, HSP90AA1, HSP90B1, HSPA8, IARS1, IFI16, IGF2BP2, IGF2BP3, IK, ILF3, IMP3, IMP4, INO80, INO80B, INTS5, INTS8, ISY1, JRK, JUND, KANK2, KIF23, KMT2A, KNOP1, KPNA2, KPNB1, KRI1, KRR1, KRT18, KTN1, LAMA5, LARP1, LARP7, LAS1L, LDHB, LIMA1, LLPH, LMO7, LRRC59, LRRC8B, LRRFIP2, LSG1, LSM14A, LUC7L, LUC7L2, LUC7L3, LUZP1, LYAR, MAGOH, MATR3, MDC1, MDN1, MEN1, MEPCE, MKI67, MOV10, MPHOSPH10, MPHOSPH6, MPRIP, MRPL12, MRPS22, MRPS23, MRPS26, MRPS34, MRPS5, MRPS9, MRTO4, MTA2, MTREX, MUS81, MVP, MYBBP1A, MYH10, MYH14, MYH9, MYL1, MYL12A, MYL6, MYO1B, MYO1C, NAP1L1, NCAPD3, NCBP1, NCOA5, NDUFB5, NFAT5, NFIB, NFIC, NGDN, NHP2, NIP7, NKRF, NOC2L, NOC3L, NOL10, NOL11, NOL12, NOL6, NOL8, NOL9, NOM1, NONO, NOP10, NOP14, NOP16, NOP2, NOP53, NOP56, NOP58, NOP9, NPM1, NPM3, NR2C2, NR2F2, NSA2, NSD3, NSUN5, NUCLEOLIN, NUDT21, NUP133, NUP153, NUP210, NUP93, NUP98, OSBPL3, PABPC1, PABPC4, PABPN1, PACSIN3, PAICS, PAK1IP1, PAM16, PAXBP1, PBRM1, PCBP1, PCBP2, PCF11, PCYT2, PDCD11, PEG10, PELP1, PES1, PGAM1, PGAM5, PHF3, PLD1, PLEKHS1, PLRG1, PNN, PNPLA6, POLDIP3, POLR1A, POLR1B, POLR1C, POLR1G, POLR2E, POLR2H, POLRMT, POP1, PPAN, PPHLN1, PPIH, PPIL1, PPP1CB, PPP1CC, PPP1R12A, PRDX3, PRKDC, PRP4K, PRPF3, PRPF31, PRPF4, PRPF40A, PRPF6, PRPF8, PRRC2A, PSIP1, PSMA4, PSMA5, PSPC1, PTDSS1, PUF60, PUM1, PUM3, PURA, PWP1, PWP2, QKI, RACGAP1, RACK1, RAD23B, RAE1, RAI14, RALY, RANBP2, RBBP4, RBBP6, RBBP7, RBM10, RBM15, RBM15B, RBM25, RBM27, RBM28, RBM34, RBM39, RBM4, RBM5, RBM7, RBM8A, RCL1, RCN1, REXO4, RFC1, RFC2, RFC3, RFC4, RFC5, RIF1, RIOX1, RMP64, RNPS1, RPF2, RPL10A, RPL11, RPL12, RPL13A, RPL15, RPL18, RPL18A, RPL19, RPL21, RPL23, RPL23A, RPL24, RPL26, RPL26L1, RPL27, RPL29, RPL3, RPL30, RPL32, RPL34, RPL35, RPL35A, RPL36, RPL36A, RPL36AL, RPL38, RPL5, RPL6, RPL7, RPL7L1, RPL8, RPL9, RPN1, RPP30, RPP40, RPS10, RPS11, RPS12, RPS13, RPS15A, RPS16, RPS17, RPS18, RPS2, RPS20, RPS21, RPS23, RPS25, RPS26, RPS27, RPS27L, RPS28, RPS29, RPS4X, RPS5, RPS6, RPS7, RPS8, RPS9, RRP1, RRP12, RRP15, RRP1B, RRP7A, RRP8, RRP9, RRS1, RSL1D1, RSL24D1, RSRC1, RTCB, RTRAF, RUVBL1, RUVBL2, SAFB, SAFB2, SAP18, SARNP, SART1, SCAF11, SDAD1, SEC61A1, SEC61B, SEC61G, SEH1L, SENP3, SERBP1, SF1, SF3A1, SF3A2, SF3A3, SF3B2, SF3B3, SF3B4, SF3B6, SFPQ, SFSWAP, SGPL1, SLC25A10, SLC25A11, SLC25A5, SLC25A6, SLC39A7, SLTM, SMARCA4, SMARCA5, SMARCB1, SMARCC2, SMARCD1, SMARCE1, SMC1A, SMC2, SMC3, SMC4, SMN1, SMU1, SNRNP200, SNRNP40, SNRPA1, SNRPD1, SNRPD2, SNRPE, SNRPG, SNRPN, SNU13, SNW1, SON, SPATS2L, SPDEF, SPECC1L, SPOUT1, SQSTM1, SRP68, SRP9, SRPK1, SRPK2, SRRM1, SRRM2, SRSF1, SRSF10, SRSF11, SRSF2, SRSF3, SRSF4, SRSF5, SRSF6, SRSF7, SRSF9, SSB, SSBP1, SSR4, SSRP1, STRAP, STT3A, SURF6, SYF2, SYMPK, TAF15, TAF1C, TARDBP, TASOR, TBC1D10C, TBL2, TBL3, TCERG1, TCOF1, TECR, TENT4B, TEX10, TFAM, TFAP2A, TFAP4, TFCP2, TFIP11, THEM6, THOC2, THOC6, THRAP3, TIA1, TIMM50, TMEM109, TMOD3, TOE1, TOP2A, TOP2B, TOR1AIP1, TOR1AIP2, TPM1, TPR, TPX2, TRA2A, TRA2B, TRAM1, TRIM28, TRIP10, TRIP12, TRMT1L, TSLIG3A, TSPYL1, TSPYL2, TSR1, TUBA4A, TUBB6, TUBGCP3, TWNK, U2AF1, U2SURP, UBAP2, UBP1, UBTF, UNC45A, UPF1, URB1, USP10, USP39, UTP20, UTP3, VCP, WAPL, WDR12, WDR18, WDR3, WDR36, WDR5, WDR75, WIZ, WTAP, XAB2, XPC, XPO1, XRCC5, XRN2, YBX1, YBX3, YTHDC1, YTHDF1, YTHDF3, YWHAB, YWHAE, YY1, ZC3H11A, ZC3H13, ZC3H14, ZC3H18, ZC3H4, ZC3HAV1, ZCCHC8, ZFC3H1, ZFR, ZMYM3, ZMYM4, ZMYND8, ZNF146, ZNF148, ZNF184, ZNF326, ZNF462, ZNF512B, ZNF592, ZNF629, ZNF638, ZNF687, ZRANB2
Column: 13058_2022_1547_MOESM3_ESM.xlsx-Dot1L_interactors-Supplementary_Table_S2B_Dot1L_nuclear_interactors_identified_in_MCF7_cells
Caption: compartment (nucleus or cytoplasm) or, in the nucleus, the nature of the ligand [10, **3**]  Additional file 3: Table S2. Masa Spectrometry data

Paper: PMC9290241 (part 1 of 2)
